Paper: PMC12389395
Source: Rummagene, which extracts columns of genes from supplementary tables. Genes are given as human symbols even where the study used another organism, and not in the table's order.

Column: polymers-17-02167.nxml-Table_1-Unnamed_0; polymers-17-02167.nxml-Table_4-Strain_Rate; polymers-17-02167.nxml-Table_5-Unnamed_0; polymers-17-02167.nxml-Table_6-Unnamed_0
Genes (7): F7, F5, F2, ATP5PF, F3, F8, F9
